Paper: PMC4752391
Gene lists read by software from the paper's tables and supplementary files (Rummagene). Names were converted to human gene symbols, whatever the organism studied; row order is not kept.

Column: v1.xml-Table_2-Nearest_Gene
Genes (7): XKR6, BTBD9, SOX5, SLC25A31, ZMAT4, RTKN2, NAALADL2
